Source: Rummagene, which extracts columns of genes from supplementary tables. Genes are given as human symbols even where the study used another organism, and not in the table's order.

Genes (2325): ATOSA, KNTC1, TMEM186, KCTD14, TMEM14C, HEMGN, SERINC2, SOWAHA, COL1A2, NT5C3A, GIMAP6, PLXDC1, PXYLP1, FAM219A, PLEKHH2, ADAMTS9, PIRT, KCNE3, SLC38A4, USP32, DMWD, BEX1, XK, SKIDA1, MNS1, RHOA, RIPPLY2, SPEF2, LRP5, CHAF1B, TBC1D5, TREH, NAPEPLD, STEAP1, GOT1L1, VEGFC, FOXJ3, DPYD, SEMA5A, AGFG2, GALNTL5, ACP1, RFX4, KIF15, TSPAN33, XAF1, SDC2, KIF2C, FANCM, MFAP2, CPLX1, CABP4, PDIA4, BAIAP2L1, AP1AR, PNMA5, IRF4, HMOX1, TMEM196, EYA1, DDX4, TRPM7, CSMD3, BEND7, ERLN, NLRC3, GPR17, ADTRP, DOCK8, CHSY3, ABTB2, RBM27, ABLIM3, ZBTB20, MMS22L, GMCL1, SPATA24, SLC16A1, GSG1L, ICOS, CXCL5, SOX10, TRPM5, GPX7, SH2D4A, ATAT1, PHACTR1, TRPM3, SARDH, HAPLN1, CLPX, TRABD2B, GRM1, DPF3, DISP2, KIF18A, OSBPL3, RNF17, DNAAF5, EDNRA, TPBG, TLCD1, GFAP, MUC4, EFNA5, KMT5A, TESPA1, TTPAL, NFATC4, SYT6, ABCC9, DBF4, EFCAB12, E2F5, HMBOX1, SLC12A6, RITA1, SPEF1, TBX3, LIMS2, KNSTRN, PAPPA2, GRM7, TBX2, ILDR1, REC114, GDF15, HUWE1, PNLIPRP2, ANGPT1, TMEM106A, SNTA1, FCRLA, FN1, POLA1, CCL7, IL31, EDN1, RRAGD, RAPGEF3, SHC2, NOTUM, TTC28, FCGBP, BARD1, F2RL1, BMPR2, GPR3, SCRN3, ZC2HC1A, MBNL3, MCM5, PID1, LHX6, PRIMA1, HACL2, TCF12, GARIN5A, HNF4G, SMCR8, TUBGCP5, CDKL3, JMJD1C, TYRO3, ADD2, NECTIN3, UBASH3A, XPA, CELF5, EVI2A, CXADR, ARB2A, SYNE2, ANO1, RBM44, HMGA2, CCND2, SNX31, B4GALNT2, RAE1, PLK2, PMF1, EBF2, LRIT2, ARMC9, CPQ, GCLC, IMPA1, NEU1, ERGIC1, UBE2J2, TLR7, MORN5, IL13RA2, MAP3K1, CTSE, NTF3, NEIL3, GLDC, KCNQ3, NEK1, CHKA, PGAP6, OTOG, CCDC63, IFNB1, RCOR3, TCEANC2, CUEDC1, PLXNA4, CD19, DPP6, NCSTN, CSN2, SPIC, KCND1, TRPC6, FBXL7, PTCHD4, PPARA, RPRM, SLC12A3, COL8A1, TNIK, DES, LIF, TPM4, OLFM1, AGPS, DZIP1L, CBS, PCYT1B, KRTAP4-2, MPZL2, TFAP2A, LIN7A, INCENP, CD24, UBL4B, ATP8A1, DNPEP, TIMELESS, ART4, FKBP14, RRM2, CST6, HPCA, PTPRU, NSL1, NCAPD2, AKAP4, PRR15, HEBP1, LFNG, CFAP52, LRR1, CALCOCO2, CUX2, SACK1F, NUP210, TMCC1, RGMB, MYSM1, TAF15, MBD4, UHMK1, RSPH14, CD28, COG5, ACTG2, SNN, ZDHHC14, PCDH10, PTEN, TNNT2, NECTIN4, MEMO1, PLA2G4C, GPT2, QTGAL, RUFY3, NDC80, RALA, CMTM3, GID4, PAPLN, MECR, TEAD4, FGD5, TMPO, HCAR1, PCGF6, PCDH1, RNF43, HDAC11, BNC1, ATP7B, GINS1, CCKAR, SLC25A48, IFITM5, PLAC8L1, STX1A, CPXM2, IL17D, BCL2L1, UNC5D, RIMS4, ADGB, LMOD1, MAGEB16, MS4A1, CD3E, SLC6A2, UBXN11, STAP2, PALM2AKAP2, ARIH1, KRT222, GGN, ASAH2, SOX11, SHOX2, SOX6, SLC2A9, CBLN3, PHYHIP, DUSP9, CECR2, ANKRD44, PAX4, RAB3C, PKMYT1, ESCO2, DUSP4, COL9A3, ROBO4, PTPRC, ALX3, C1GALT1C1, RFLNA, CAMTA1, AOC3, APOE, FUT1, PEAR1, MEIS1, EIF4H, MIA2, TMEM86A, WFDC2, KDM6B, NAA40, ABCB9, B3GAT2, NDST3, WDR31, EXOSC1, NDFIP2, SS18, UPP1, S100A10, MSH5, NES, CHN1, ABI2, CLASP1, ROBO3, STRADB, RSPH6A, IGDCC4, CHMP4C, SLC7A11, PZP, OPRK1, MAP6D1, FZD1, ARR3, SHISA2, KRTAP26-1, TC2N, LRRC18, ABRAXAS1, SELP, B4GALT3, CALD1, INSYN2B, RGS11, ADGRA2, SORBS1, VEZT, ANGPT4, OCRL, UBTFL1, EXT2, RTF2, CASP14, CPNE3, NFIB, PANX3, MGLL, LDB2, TPD52, MYT1L, FAXC, CEP44, CORO6, NSMF, CDC14A, DTL, SSX2IP, SEC14L2, PRIM1, GPR22, RFX2, ACP3, DNM3, SPATA9, MRC1, TICRR, FBXW11, REPS2, ABCG4, CYP4B1, FAM20C, POPDC2, ITGA5, AGK, SELENOM, TNFRSF9, SELENOI, PCGF1, MFSD2B, ANKRD24, DMTF1, RIOK1, PIKFYVE, PLEKHA4, CER1, TNRC6A, GSTM2, CLGN, ALOXE3, DLX5, ORC1, ADRA1A, NOS3, ANKRD11, NDUFB9, CCBE1, TGFB1I1, BCAR3, WNT5A, LRRC9, AGT, RRAS2, DMTN, EPHA10, RNF20, PBX1, SLCO2A1, SFRP2, MYOC, CELA1, PUS3, MTCH2, CPA6, MYO1E, SPATC1L, SPAG9, PXMP2, SLC25A51, PREX2, DDR1, SRSF11, ANK3, DSPP, SCARA3, TMEM98, HYDIN, NXNL1, SPOCK2, EPS8L3, ZFR, HMGCS1, KANTR, DAB1, B3GALNT2, LRP1, TMED5, TBC1D9B, UNC13B, HAS2, ATXN10, TUBB3, NCAM1, ETAA1, NR5A2, CYB561A3, KLF1, NRP1, FEN1, ST3GAL4, AMBRA1, RNF2, LAIR1, SH3TC2, SRPX2, PWWP3B, SHISA4, ANGPTL4, AGPAT5, ARF5, ATG13, GRIN2C, TAGLN, HDHD5, FXYD4, RNF38, ZIM2, JADE1, SOX17, MYCN, ZIC1, SMTNL1, EXO1, IPCEF1, SMAD6, TOM1L1, FLRT1, CENPN, MMRN2, SPINK4, PCDH12, SLC25A29, PER3, ULK2, KCNA5, HSPA1B, FSCN1, GABRG3, NASP, EXOSC2, ACTN1, PHF21A, DNAJC2, SNAP25, F2RL2, ITGA9, KAT2B, SFSWAP, SLC25A25, CKAP5, BHLHE41, TBC1D23, RND1, FST, FLG, TMSB10, CCNE1, MAP7, PRDM8, DCXR, RXFP2, CD163L1, MAL, PALB2, FAM110C, CDC42EP1, TMEM47, FGD4, MEIS2, RAB12, TMEM150A, TOP2A, PAX5, TFB1M, MRPL11, TSEN2, TUBE1, KRT86, EIF3H, ZFHX4, PSME4, BCL11A, ATOH8, B3GALT2, SELE, UBE2V2, KCNK1, ATG4C, BIRC6, PTGR2, GBP2, SHISA3, ARMCX2, SRD5A2, DLGAP5, WRN, TENM2, AQP9, CCDC88C, RCSD1, TRIM72, CCAR1, GALNT6, SYN3, TRA2B, E2F2, TTL, PLCD4, ATAD1, SPNS2, HEBP2, CLIC5, MFN2, FANCD2, PLEKHB1, TSC1, SPOCK1, DLX4, TIGD5, RBPJL, RECQL4, ERCC6L2, DAPK1, SREK1, SLC30A10, CALHM5, UROD, ATP1B2, CCDC74A, FUT9, SLC17A2, FABP7, SLC25A37, TFDP2, PLAA, RALGAPB, CCDC93, EPHA3, BSN, FN3K, RAPH1, STAM, PGAP1, TTLL7, ESPL1, ATAD2, GRIA2, APBB1IP, MBTD1, FGF13, ILDR2, ROR2, TONSL, ROBO2, NOX4, YES1, CEP57L1, DCST1, NINJ1, TLE4, MSH3, IL7R, ST8SIA2, RAPGEF4, HID1, ITGAV, EFS, SPTBN1, TEX9, TARS3, DKKL1, MMAB, SATB1, RAD54B, GAS2, EVL, PDLIM5, CXCL1, HDGFL1, FAM181A, SIM2, CENPP, MARVELD3, CDH23, NXPH1, MMRN1, MC1R, GOLM2, SLC43A1, BRAF, CPT1C, MAP3K6, KRTAP6-3, MUC20, ABCA4, KRT72, CENPU, ELN, SPATA6, PATE4, CHRNA3, MARCKSL1, BTRC, MAP4K3, KCNK3, MOGAT2, RABGAP1, ERCC6L, HSD17B7, BDKRB2, CELSR2, UBD, NAPB, TM4SF20, ITPR3, SLC22A2, PSEN2, KERA, NEFL, CP, ALAD, DOCK11, ZPBP2, TANC2, POU2F2, PIGQ, PEX5L, PDE1C, SFRP1, IFIT1, ITGB1, LPAR3, RASSF9, GSTT4, WWP2, ZDHHC8, PLPBP, PPARGC1A, CENPA, RAD51AP1, PPM1L, ARHGAP15, PRSS23, ANKEF1, GIMAP5, PEX11G, RASGEF1B, CHMP7, DCBLD1, BNIPL, LPIN3, ANKRD29, CHL1, SPIRE1, CBR1, MLLT3, ZW10, ICAM1, KCNAB3, KANK3, CRYAB, MATN1, ATP1A2, BMP5, SLC46A3, TAF9B, CENPK, EDA, CCR6, FSTL1, FAM222B, ATXN2, FRMD4B, KCNJ15, PLEKHH1, CEP70, RDH5, HTRA1, TYMS, ENPP3, MC2R, PHF20, KLHL32, SPATS2L, IAPP, ACR, CXCL9, RSPO3, ADGRA3, KCNJ9, H1-8, MYOM3, CLCF1, GABRB2, GOLIM4, KIF5C, INSYN2A, BBOX1, KCNQ2, KCNK2, YIPF1, BRD1, PLCB4, BCAR1, ICAM4, DOCK9, UNC5CL, TNRC6C, NR2C2, IMPACT, CCND1, KLK12, LIMS1, CNTNAP2, ITGB8, PPARG, ODF2, YPEL4, GATB, MAPRE2, TERF1, TBC1D31, NEK6, ME1, CDKN2C, EMP1, ALDH1L1, FARSA, BNC2, NCAPD3, MTO1, SLC35E4, NPAS3, CDK5RAP2, ADGRA1, ZDHHC9, IKBKB, NEUROD6, SLC4A5, RNF157, ADARB1, IRF2BPL, OPHN1, ZGRF1, SDC3, MIER3, CCL4, ZBP1, TBC1D1, PHF14, DUSP16, TNC, RIMS3, NAA11, BTBD3, TLR3, TRIO, SLC24A4, RSAD1, COA8, CDC23, TEKT2, CUX1, ADAM8, CDADC1, EBNA1BP2, P2RX7, MYH6, NLRP3, ITCH, SOCS2, DNAJC1, ZBED5, SLC26A1, LHX9, FHDC1, CPB1, AFF2, SLC16A9, SLC38A9, ZNF106, MYLK, KCNIP2, NPHP1, NAT8, CNMD, DOCK3, CACNA2D1, RIN1, GTF3C2, GIT2, EPN2, FAM117B, RGS16, RANBP2, CDKN3, SRCAP, PTPRK, TTLL3, FGF23, PBX4, SYT9, ADAT1, ALPG, UBE2T, ACRBP, EOMES, RILPL1, IL18RAP, GNAT2, DNAH17, HS3ST3A1, DNAAF6, IGFBP7, HMG20A, BTC, SHISA6, KANSL1, PAN3, MMP14, SBF2, GABRA5, KIF1C, DCLK1, ANXA4, USP13, FOXF2, CAV2, TPX2, MRPL47, ATP2C1, TESMIN, TXNDC15, BUB3, PPFIBP1, SYT1, FILIP1, SCN7A, RERG, NCCRP1, PRG4, SNX5, MED15, CRYGS, STAMBPL1, LY6G6C, NIPSNAP3A, RIMS2, MIP, LRBA, KCNJ3, WAPL, CRLF1, IL1B, PTPN21, SEMA4F, KCNQ5, GFOD1, CAMK2N2, COA3, NAV3, NCR1, OIT3, CLCN3, MAB21L1, MAST2, CCNB1, MID1, ROPN1L, NAB1, HOXC8, TMEM52B, GPD1, FBXO5, FUT2, CCNG1, CCR1, IFI44L, CELF2, DNAJB13, HIF3A, WNK2, ACKR2, NPC2, NRCAM, GRIN2B, SPG7, BST2, DDI1, MTFP1, LRRC4, JDP2, JAG2, ADAMTS12, NOVA2, CD84, KAZN, METRNL, TRARG1, IL10RA, FZD10, CD96, PLCG1, P3H1, FAM174A, CCDC30, CFI, LHFPL2, ZNRF2, UQCC1, GNL3L, NLGN1, CRIM1, TACC3, TNFRSF11B, RYK, WDHD1, CDKN1A, SLA, HPS3, ATP5IF1, PSMA1, TMCO5A, PARP6, FCHO1, RNF128, TBATA, NECAB2, SLC1A2, SLC8A1, SLC12A9, PLEKHG3, OXLD1, TMEM209, CEMIP2, APOL6, CENPO, CNOT2, BCAM, CFHR1, LPP, ARHGAP31, ABCD3, NAT2, CEP164, TNNI2, GIMAP4, CEP152, NFATC1, UROS, OBSL1, TSPAN8, IL15RA, PRELP, FLT4, ELFN1, NECTIN2, KDF1, IGF2BP2, PMAIP1, ARHGEF6, CXCL13, ING5, CTNNBIP1, MPP3, RAD54L, RABEPK, RASSF1, IL16, CMBL, E2F8, GRIN3A, USP27X, STEAP3, DOCK2, FBLN2, SYT12, RAPGEF5, TRIM54, ADGRG6, SH3BGR, AOAH, S100A16, TMEM252, ATP13A4, GPR107, NAT1, NMNAT3, NETO1, PDE4B, CHEK1, CACNA1B, S100A3, FOXI1, NKTR, PIGN, SRF, SACK1E, ITGA2, EQTN, ZG16, DLGAP2, P2RX6, GNS, AEBP1, TOR3A, RC3H2, MS4A13, FBP2, TSPOAP1, PANK1, MDH1, MRPS6, KCNMA1, SMARCA1, ZWILCH, GNB1, RAG1, FGF4, SPACA6, KCNN4, CASP3, HIRA, EPX, ALDH1A1, TMCC3, ZFPM1, P2RX3, CSGALNACT1, IRF7, CCNY, RRM1, BIRC5, AHSP, API5, MYBL2, PRDM16, SLC5A3, KRT78, GLIS1, ELOVL6, LGALS1, ABCA12, SDC4, TIMP2, RSAD2, CTNNA1, ADAM2, GRB14, OTP, N4BP2L1, TRAF1, CNR1, SLC22A4, CLCA2, ENOX1, COL12A1, CSDC2, FAM13A, CALCRL, BCL2L11, INVS, LUZP2, SCT, SBSPON, TMEM119, FAM171A2, CCSER1, YPEL1, GDF10, SACK1H, SLC60A1, CD109, PDE6H, TMEM120A, ZFHX2, AP3S2, TUBB4A, DRC4, RBP4, GPR176, GUCA1B, NRXN3, NPNT, THOC7, ANAPC1, MASP2, CLEC11A, SYK, PSMF1, TAX1BP1, IRF6, RANBP3, HPN, LCA5L, SCP2, GJE1, FABP9, TRA2A, KAT6B, ABLIM1, COL6A2, CNTN5, LIMA1, TUT4, PTMS, IL4R, CEP97, GRIP1, LAMC3, DNTT, DRC9, ADORA2B, NCOR1, ARPC2, UBLCP1, TEX26, IER5L, PAPOLA, ARAP3, LIAS, SOX4, TSHZ2, CLEC14A, ACTA2, TMEM132E, SLC52A2, CAPN8, SLC38A6, PRDM5, RAB26, PDHA2, PCLO, NECAB3, TRIM59, LTA4H, MCM6, KDM2A, IL7, ATP2B4, IFRD2, UNC119B, PAQR9, TLCD3B, ERBIN, SLC5A11, ZNF292, DENND1C, CD44, CISH, NIPSNAP2, FN3KRP, L1CAM, SPAG5, PAXBP1, IL33R, SLC2A1, WDPCP, NSUN3, CASTOR1, LGMN, SH3RF1, CNTNAP4, HOXA3, FETUB, KCNN3, PDZRN3, NKAIN1, LETMD1, STK31, GSTA3, CIITA, BCL9L, WDR33, TRIM36, STX1B, CHRNB1, ARHGAP29, RNF112, ALDOC, NODAL, KRT8, SLC67A2, RHBDD2, BAAT, P2RY2, SCP2D1, RARRES2, CACNA1E, DHRS11, SLC16A10, GFI1B, CD300LB, ABCB10, RBKS, AHDC1, CHCHD10, CHPF, KIF23, LIG3, TET2, AUH, GALNT5, CABIN1, ARHGAP8, USP40, NSF, TMEM86B, ARHGAP5, SEMA3F, PLEKHO1, DEK, PDZD2, FANCF, CDK14, TKTL1, VCPIP1, PRAME, DNAJC6, PLN, NDN, NOL3, ZCCHC7, FAM53B, PIP4K2B, LAMA3, FKBP10, PDXDC1, MED13, SLAMF6, DPYSL4, SYCP2, AP1S2, MTSS1, CIT, SAA1, KRT6A, AMIGO2, GLRB, AKAP7, GLB1L2, RNPS1, TYRP1, NUMA1, STX6, ACSL6, NEU2, CARMIL2, METTL13, ANO10, UNC45A, NRGN, DCAF7, GP1BB, AQP6, MAPK8, EFCAB14, ARHGAP26, RBM18, TFPI, TMEM178A, SPANXN4, OPRM1, KCND2, NDNF, GPR35, RBFOX3, SCFD2, LGR5, NHLRC1, SLC9B1, PKP2, TSR3, GPAT4, TNFSF4, SLC12A5, RFC4, RAI14, CCM2L, CCNI, BRWD3, IL6, BEX4, GTSF1, PRAF2, MACROD2, NNMT, RTP4, ARHGEF15, ZDHHC22, ADAMTS18, TERB1, TAX1BP3, MCHR1, RBM39, SETD6, LTB4R2, CCL2, PTGER3, ROR1, IRAG1, TSC22D1, TAL1, RELL2, TRIP12, GABRB1, KCNJ13, PAX9, NCOA7, TMOD3, RLIM, POLR2E, SHC4, ADAMTSL3, KIAA1217, KCNH5, STAB1, PEG10, B3GNT9, CLDN23, TESC, DLST, MUC13, PRKD3, TMCO2, IL1RN, HACE1, TRHDE, DIRAS2, PTPRR, TBX21, DGCR8, NMRAL1, NEDD4L, MAPT, ST3GAL6, APOBEC2, PTN, LINS1, CCT8, RNGTT, YBX2, APLF, ITGA2B, DBN1, CLEC6A, FOXP1, UBE3C, TUBB6, TFPI2, TAC1, EXOC4, AKT1, KANSL1L, OPALIN, NHSL1, HMMR, ALKBH7, DOC2B, BDH1, SOS1, KRTAP16-1, ASPNAT, VGLL3, SLC9A9, IGSF1, FRYL, NFASC, ANXA6, PCK1, CLCA1, SMC2, KCNJ1, RBL1, IFIT3, ADK, LRFN2, MCM3, STEAP2, DNALI1, DOK5, BRCA2, HIVEP2, HECTD2, RICTOR, KNL1, MYH10, AFMID, ZBED6, TUB, DLGAP3, GTF3C1, SVIP, CRYGN, KCNIP4, DENND4A, DLC1, ERI3, TNFSF11, ABI3, MOCS3, SCEL, FAM149A, CLSPN, CLDN4, DNAAF10, RASAL2, UBTD1, TTLL10, SP7, SERPINB5, FRY, BCL7A, GCNT7, LCE1F, RNF24, EPS8L1, RAB27B, RGS4, SLC1A4, FLT1, TIMP4, ZZEF1, PRDX4, KSR2, CHAD, CXCL10, MEF2A, FZD5, FDPS, C1QC, EPHA4, METTL27, PHACTR4, RBM4B, EFNA2, ACOT1, TIA1, C1QA, FAM167B, EFEMP2, FABP4, TRIM42, CEP83, PRCP, ANXA7, C1QTNF12, CACUL1, UAP1L1, BIN1, CORO2B, SPZ1, SOD3, NEURL1B, EIF2AK1, C1QTNF3, GMNN, VTN, SLC35F4, LAMB3, RAB39B, GTF2E1, CSF2RA, TMEM132D, JAKMIP2, STARD10, GYPA, HHAT, AKAP12, REEP6, ATAD5, CTNND1, PLEK2, DDAH2, LHCGR, DND1, LRTM2, PROKR1, CENPH, PTPRJ, VWA3A, OSBPL9, ZMIZ1, PAG1, CREBL2, NXPE2, LDLR, RASIP1, TRIM68, PPAT, MRPL33, VWA8, BRCA1, LIPG, ASNS, RPS6KA2, ACSS2, GBX2, TLR5, MYL9, TBC1D30, NAP1L5, FIGNL1, TMEM143, NAGK, TRAM1L1, NPEPPS, TBL1XR1, CD37, VCAN, SLA2, APCDD1, CENPF, SYNDIG1, NUDT5, ZEB1, MACO1, TTK, SKAP1, TTLL12, ANGPT2, BCL2, ZPBP, SCN2A, OAZ2, PMM1, MAEL, SEMA3A, SEMA3E, ANK1, SPTB, AKR1B10, REC8, FOXO4, GUCY1A1, F3, CNGA4, TRIM43, ATF7IP2, HELLS, EPRS1, RIT2, LCORL, ATP8B3, ANGPTL1, GPM6A, NOL4, AMDHD1, NCAPG, ABCA3, MMP2, LRRC15, CSPP1, ISG20, CYP7B1, SLC16A4, CCDC85A, ME2, SLC46A2, SLCO4C1, ADM, KCNMB1, TCF19, USP42, NTRK3, PTH1R, TIMP1, PLB1, JAK3, MAP7D2, DOCK4, PTPRD, PABIR1, HEG1, SDHA, CYP27B1, LYRM1, AFF4, SLC10A1, ITPKB, BASP1, MRAP, PLCZ1, POLR3A, TCF24, CPB2, ZNF423, IGLL1, HAGH, LHX2, SHPRH, INSC, KTN1, SUPT7L, MCM10, C1QTNF7, SLC4A8, CDK18, TMIE, SALL1, TRIM10, CFHR2, DCK, PDE10A, ASIC5, CHD9, DENND1B, GDF3, TSPO2, URM1, TANGO2, CLXN, CLMN, TPM2, PKD2L2, PDK4, SLC45A3, CILK1, DUSP23, F2R, TSPAN18, SLC25A30, PGBD5, ADAMTS6, SEMA3C, SEMA3D, UNC79, MRPL54, PLEKHA7, RSU1, ATG2B, CACNA1H, KCNV2, KCTD15, CDT1, CASP9, FAM117A, KRT7, NR2F1, ABCB4, OIP5, CCDC18, CUL9, NSD1, NDUFA12, SLC66A1, POLE, IGFBP4, ANKRD34A, MKX, DIS3L2, DET1, RAB5B, RTN4, SCMH1, PRRC2C, PLCH2, STAB2, NEGR1, TMEM190, XPR1, GABPB2, RHAG, GLRA1, CXXC4, ITPK1, PRMT7, KCNA1, NEB, HADHB, SOX21, PCDH11X, MYLK3, PARVA, CACNB1, WHRN, STK33, PROCR, QPRT, FGD3, AEN, DBH, GNAZ, CWF19L2, SFXN5, TIMP3, MSH4, UBE2E1, EDA2R, TRIM27, CNGA2, JAM2, DACT2, NAIF1, TNFRSF10B, EPB41, KCNJ5, TLL1, APLN, BCL2L15, DNA2, FKBP1A, KCNJ8, ABHD4, BAZ2B, BTN1A1, LATS2, KIF5A, MGAM, ACER3, RPF1, KIFC1, ALS2, ADGRL3, TMEM125, PGLYRP2, VSNL1, DDAH1, CEP170B, ARHGAP30, EARS2, BGN, PLVAP, NFE2L3, TYW1, EFCAB11, LYZL1, IFNLR1, SCFD1, CLEC4G, ISL1, ANKRD1, DYM, ASB17, CDX1, PTX3, CNPY1, INTS8, LRRC19, CCDC171, MMP15, CLEC1B, SLC13A5, FNBP1, PRSS50, POU3F1, TNFRSF12A, SNCA, ADARB2, ZFP57, SPMIP8, IBTK, AUTS2, ZWINT, IKZF2, TTC9, CMYA5, ENC1, RRBP1, PALLD, MX2, RPS6, ZEB2, HCN3, H6PD, FADS1, ACE2, NR6A1, LPGAT1, PDLIM2, HAND2, EHD3, SLC4A1, ATP9B, PLCXD1, DUSP15, SPATA25, WDR90, RASGRP1, CFAP263, CX3CL1, CATSPER2, MCF2L, TRPS1, TLCD4, PRXL2A, PRKACB, RTN4RL1, CDC42BPA, PRRC1, FHL1, GJB4, MEIOB, DSCC1, DAZL, SYNJ1, KALRN, ACP5, CADM2, EPOR, CCR9, EGFL7, KIF24, MINPP1, PRSS37, IFT140, TMEM100, CDCA2, ADAMTS4, PMS2, BMX, INHBB, WRNIP1, TTYH1, CTR9, ZFAND6, CLDN2, NPY2R, ASPM, IGLON5, NDRG1, ESR2, SLC38A3, SERPINB12, PLA2G2A, NBL1, CAMK2D, NUCKS1, SPTA1, H3-3A, RASSF2, NRXN1, C1QTNF6, BCO2, POLB, PVR, RUFY2, RAD51B, MYO3B, TM9SF1, ANKLE1, SUGP2, PRMT2, MDFI, ATP8B2, NR1I3, PTS, ELK1, DMRTC2, ARHGEF28, TFR2, GDPD1, VSIG2, ADAMTS5, SH3BP5, HELZ, ITPRIP, EHF, SPACA1, ATP10B, NUP62, CARD11, ESYT1, CRHR1, NDST4, NLRP12, GBP3, USP53, CD8A, PCDHB4, CAMK1D, SLIT2, TLCD3A, FBXO22, ALG9, HSPB9, XRCC2, PON2, RWDD1, CDCA7, CLNK, LEMD3, NAA35, NUP160, FMR1NB, CYTIP, PDIA5, SPRY2, OAF, STOX1, GPR62, STAT3, ERCC2, CCNC, IGBP1, TFRC, HABP2, RBFOX1, OLFM4, CHCHD7, SNRPD3, KEL, UPK3BL1, KCTD4, SRGAP1, NRP2, IQGAP1, NRG3, TACR3, PDGFA, SLC11A2, PLSCR2, FAM107A, SHD, TMEM185B, HS3ST3B1, FNDC7, SRRM1, TK1, TNS3, ACSS1, PIGU, SLC22A14, FAM110D, SIPA1L1, ZMAT3, PHLDA3, OTOR, VPS54, ACAP2, LSR, DSE, SERPINI1, LTBR, ATF5, CCDC112, HGFAC, PTX4, ERMAP, MAGEA6, CDC40, CCNB2, HRH4, ARHGEF9, PTPRS, AK1, MAMSTR, PRDM10, ALDH1A3, TCF15, RHD, ZMYND8, CPOX, RGS6, PLXNA3, PIF1, COPA, GTF2H4, PIANP, TPP2, DHRS7B, MAP6, CLRN3, ANKRD33B, ARF3, ZNF418, KYAT1, ZDHHC20, POU2AF1, PKHD1L1, GCSAM, KIF14, KCTD3, PTK2, LRRC3, SOX7, LRRTM1, UPF2, CCDC116, ANKRD63, ARHGAP33, MAPK6, COX7B2, DCUN1D2, HMGB4, ORM2, ABCG8, KIF22, NR1I4, BIK, GAS2L1, LANCL3, PELI1, SLC10A6, RCBTB2, POLE2, PCBP4, SKA1, WASF1, SLC13A3, CSRP2, MEST, BRINP3, TMEM130, TTC9B, MYL4, LAPTM5, CFB, TMBIM4, PVALB, BNIP2, GEN1, CALCA, IGFBP6, CIB2, ZFP69, MYBL1, GAREM1, GP5, UBXN2B, PCSK5, LSM6, NRIP1, PBK, SLC40A1, SDR16C5, POLA2, USP18, DNMBP, PLAU, SFTPB, MGST3, PDGFC, PRIM2, DNAJC22, UGCG, ARHGAP28, MYLK2, APPBP2, HERC4, DCAF12L1, ALCAM, VPREB1, MIS18BP1, UBAC1, TLK1, RHOH, TTN, ATP8B1, CSMD1, BECN1, SLC38A5, NTRK2, SCYL2, QPCT, ATP6V1E1, MAST4, RMDN1, TGFB2, LEMD1, RAMP3, HSPA1A, C1QTNF9, MPL, SERPINE1, POLQ, DHX30, GATA1, IGF2BP1, IFI44, RREB1, TNFSF13B, APOOL, MAFF, REEP2, MORN4, ITSN2, MIMS2, RFPL4A, DYDC1, PTDSS2, RAPGEFL1, OLFML3, EPHX1, EGR2, NFAT5, MAGI1, CLIC6, NCAPG2, TOMM20L, SIT1, GLRX, ROBO1, MAB21L3, MAPK8IP3, USP15, ITGB3BP, PKLR, LTC4S, PRKCD, NPR1, NYX, CDKL2, MRPL21, MLIP, KCNIP1, WSCD1, PRRG4, GPR152, KLHL4, FOXF1, PXT1, MMP16, CKLF, TRIM14, HIVEP3, PDIA2, CLCN2, ABHD15, SHROOM2, PPT1, DNAH1, SQOR, SLITRK4, CPSF4L, ERN1, PRKRA, ENAH, CGNL1, SRD5A3, ANGPTL2, ABHD17B, TTC3, UTF1, HSPA4, SSBP2, FAM3B, TSPAN1, PTCH2, SLC12A8, NUDCD1, DPYSL3, ACAD10, FMN1, SULF2, RXFP1, SPTY2D1, GBP6, PM20D1, ADAM21, SETD1A, GABRG1, DCX, FLRT3, TRAIP, DEPDC1, PRLR, SRPX, NAGLU, SLC1A1, ABCA5, FBLIM1, ACER2, TCFL5, RRP7A, HIP1, RSPO2, CPA3, IL1RAPL2, CCDC7, ZCCHC4, S100B, ITGA4, CDH13, TXNRD2, SMTNL2, OSBPL6, MAP4, SBNO1, UBE2Z, BMP4, NEBL, FPR3, SMYD4, BLVRB, SOCS6, PDE4DIP, HOMER2, PM20D2, TRIM2, CRACR2B, RBP7, HMBS, BCL2L2, SPATS1, COPS3, ARHGAP12, TOMM70, LUC7L2, RHOC, FRMD3, DLGAP1, CDC25C, RALGAPA1, PRSS36, ARID5B, PLOD3, GZMB, SRPK3, CDC6, CALHM6, ANK2, GFRA1, SLC14A2, TNFSF14, PPP1R12B, SYPL1, SCRN1, NPR3, VOPP1, CCN2, AZGP1
Column: Table_8.xlsx-Sheet1-Unnamed_2
Caption: on the promoter ( Figures 3A, B , Supplementary Figures S4, S5 , and **Supplementary Tables S8, S9**)  Click here for additional data file

Paper: PMC9353715 (part 3 of 7)
